Paper: PMC11231342
Source: Rummagene, which extracts columns of genes from supplementary tables. Genes are given as human symbols even where the study used another organism, and not in the table's order.

Column: 41598_2024_66533_MOESM1_ESM.pdf-4-Gene_1
Genes (6): FLNA, LRPPRC, MYH10, NDUFS1, NUBPL, SLC7A11

Column: 41598_2024_66533_MOESM1_ESM.pdf-4-Gene_2
Genes (6): CD2AP, FLNA, LRPPRC, MYH10, NDUFS1, NUBPL

Column: 41598_2024_66533_MOESM1_ESM.pdf-6-Feature_Name; 41598_2024_66533_MOESM7_ESM.xls-upset-Unnamed_5
Genes (7): CD2AP, FLNA, LRPPRC, MYH10, NDUFS1, NUBPL, SLC7A11

Column: 41598_2024_66533_MOESM4_ESM.xls-miRNA_mRNA_TF-Unnamed_2
Genes (25): CREB1, FOXC1, FOXL1, GATA2, GATA3, HOXA5, JUND, KLF5, MAX, MEF2A, NFKB1, NFYA, NKX3-2, NR2F1, PAX2, POU2F2, PPARG, PRDM1, PRRX2, SREBF1, SRF, STAT3, TF, TP53, YY1

Column: 41598_2024_66533_MOESM7_ESM.xls-upset-Unnamed_4
Genes (19): ABI2, ACTB, ACTN4, BRK1, CYFIP1, DSTN, FLNB, GYS1, INF2, IQGAP1, MYL6, NCKAP1, NDUFA11, OXSM, PDLIM1, RPN1, SLC3A2, TLN1, WASF2
